Source: Rummagene, which extracts columns of genes from supplementary tables. Genes are given as human symbols even where the study used another organism, and not in the table's order.

Genes (417): ABCB7, ABL1, ABL2, ACD, ACVR1B, ADA, ADGRA2, AK2, AKT1, AKT2, AKT3, ALK, AMER1, ANKRD26, APC, AR, ARAF, ARFRP1, ARID1A, ARID1B, ARID2, ASXL1, ATG2B, ATM, ATR, ATRX, AURKA, AURKB, AURKC, AXIN1, AXIN2, AXL, B2M, BAP1, BARD1, BCL2, BCL2L1, BCL2L2, BCL6, BCOR, BCORL1, BCR, BIRC3, BLM, BMPR1A, BRAF, BRCA1, BRCA2, BRD4, BRIP1, BTG1, BTK, CALR, CARD11, CBFB, CBL, CBLB, CBLC, CCN6, CCND1, CCND2, CCND3, CCNE1, CD274, CD79A, CD79B, CDAN1, CDC73, CDH1, CDK12, CDK4, CDK6, CDK8, CDKN1A, CDKN1B, CDKN2A, CDKN2B, CDKN2C, CEBPA, CHD2, CHD4, CHEK1, CHEK2, CIC, CREBBP, CRKL, CRLF2, CSF1R, CSF3R, CTC1, CTCF, CTNNA1, CTNNB1, CUL3, CUX1, CXCR4, CYLD, DAXX, DDR2, DDX11, DDX41, DICER1, DKC1, DNM2, DNMT3A, DOT1L, EED, EGFR, EGLN1, ELANE, EMSY, EP300, EPAS1, EPCAM, EPHA3, EPHA5, EPHA7, EPHB1, ERBB2, ERBB3, ERBB4, ERCC4, ERG, ERRFI1, ESR1, ETV6, EXO1, EZH2, FANCA, FANCB, FANCC, FANCD2, FANCE, FANCF, FANCG, FANCI, FANCL, FANCM, FAS, FAT1, FBXW7, FGF10, FGF14, FGF19, FGF23, FGF4, FGF6, FGFR1, FGFR2, FGFR3, FGFR4, FH, FLCN, FLI1, FLT1, FLT3, FLT4, FOXL2, FOXP1, FRS2, FUBP1, G6PC3, GABRA6, GALNT12, GATA1, GATA2, GATA3, GATA4, GATA6, GEN1, GFI1, GFI1B, GID4, GLI1, GLI2, GNA11, GNA13, GNAQ, GNAS, GREM1, GRIN2A, GRM3, GSK3B, GSKIP, HAX1, HGF, HNF1A, HOXA11, HRAS, HSD3B1, ID3, IDH1, IDH2, IGF1R, IGF2, IKBKE, IKZF1, IKZF3, IL2RG, IL7R, INHBA, INPP4B, IRF2, IRF4, IRS2, JAGN1, JAK1, JAK2, JAK3, JUN, KAT6A, KDM5A, KDM5C, KDM6A, KDR, KEAP1, KEL, KIF23, KIT, KLF1, KLHL6, KLLN, KMT2A, KMT2B, KMT2C, KMT2D, KRAS, LIG4, LMO1, LPIN2, LRP1B, LYN, LYST, LZTR1, MAGI2, MAP2K1, MAP2K2, MAP2K4, MAP3K1, MAP3K14, MAPK1, MCL1, MDM2, MDM4, MED12, MEF2B, MEFV, MEN1, MET, MITF, MLH1, MPL, MRE11, MSH2, MSH6, MTOR, MUTYH, MVK, MYC, MYCL, MYD88, NBN, NF1, NF2, NFE2L2, NFKBIA, NHP2, NKX2-1, NLRP3, NME1, NOP10, NOTCH1, NOTCH2, NOTCH3, NPM1, NR0B1, NRAS, NSD1, NSD2, NTRK1, NTRK2, NTRK3, NUP93, PABPN1, PAK3, PALB2, PAX5, PBRM1, PDGFRA, PDGFRB, PDK1, PHF6, PIK3C2B, PIK3CA, PIK3CB, PIK3CG, PIK3R1, PIK3R2, PIM1, PLCG1, PLCG2, PMS1, PMS2, POLD1, POLE, POT1, PPM1D, PPP2R1A, PRDM1, PREX2, PRKAR1A, PRKCI, PRKDC, PRKN, PRSS1, PRSS8, PSTPIP1, PTCH1, PTEN, PTPN11, QKI, RAB27A, RAC1, RAD21, RAD50, RAD51, RAD51B, RAD51C, RAD51D, RAD54L, RAF1, RANBP2, RARA, RB1, RBBP6, RBM10, RET, RHEB, RHOA, RICTOR, RIT1, RNF168, RNF43, ROS1, RPTOR, RTEL1, RUNX1, RUNX1T1, SAMD9L, SBDS, SBF2, SDHA, SDHB, SDHC, SDHD, SEC23B, SETBP1, SETD2, SF3B1, SLIT2, SLX4, SMAD2, SMAD3, SMAD4, SMAD9, SMARCA4, SMARCB1, SMC1A, SMC3, SMO, SNCAIP, SOCS1, SOX9, SPEN, SPOP, SPTA1, SRC, STAG2, STAT3, STAT4, STAT6, STK11, SUFU, SUZ12, SYK, TAL1, TBX3, TCF3, TCIRG1, TENT5C, TERF1, TERF2, TERF2IP, TERT, TET2, TGFBR2, TNFAIP3, TOP1, TOP2A, TP53, TRAF3, TSC1, TSC2, TSHR, U2AF2, VEGFA, VHL, WAS, WDR20, WT1, XPO1, XRCC2, XRCC3, ZBTB2, ZNF217, ZNF703, ZRSR2
Column: sj-xlsx-1-bcb-10.1177_11782234231198979.xlsx-1500_genes_for_HRD_list-Bin
Caption: sj-xlsx-1-bcb-10.1177_11782234231198979 – Supplemental material for Homologous Recombination Abnormalities Associated With BRCA1/2 Mutations as Predicted by Machine Learning of Targeted Next-Generation Sequencing Data  Click here for additional data file

Genes (421): ABCB7, ABL1, ABL2, ACD, ACVR1B, ADA, ADGRA2, AK2, AKT1, AKT2, AKT3, ALK, AMER1, ANKRD26, APC, AR, ARAF, ARFRP1, ARID1A, ARID1B, ARID2, ASXL1, ATG2B, ATM, ATR, ATRX, AURKA, AURKB, AURKC, AXIN1, AXIN2, AXL, B2M, BAP1, BARD1, BCL2, BCL2L1, BCL2L2, BCL6, BCOR, BCORL1, BCR, BIRC3, BLM, BMPR1A, BRAF, BRCA1, BRCA2, BRD4, BRIP1, BTG1, BTK, CALR, CARD11, CBFB, CBL, CBLB, CBLC, CCN6, CCND1, CCND2, CCND3, CCNE1, CD274, CD79A, CD79B, CDAN1, CDC73, CDH1, CDK12, CDK4, CDK6, CDK8, CDKN1A, CDKN1B, CDKN2A, CDKN2B, CDKN2C, CEBPA, CHD2, CHD4, CHEK1, CHEK2, CIC, CREBBP, CRKL, CRLF2, CSF1R, CSF3R, CTC1, CTCF, CTNNA1, CTNNB1, CUL3, CUX1, CXCR4, CYLD, DAXX, DDR2, DDX11, DDX41, DICER1, DKC1, DNM2, DNMT3A, DOT1L, EED, EGFR, EGLN1, ELANE, EMSY, EP300, EPAS1, EPCAM, EPHA3, EPHA5, EPHA7, EPHB1, ERBB2, ERBB3, ERBB4, ERCC4, ERG, ERRFI1, ESR1, ETV6, EXO1, EZH2, FANCA, FANCB, FANCC, FANCD2, FANCE, FANCF, FANCG, FANCI, FANCL, FANCM, FAS, FAT1, FBXW7, FGF10, FGF14, FGF19, FGF23, FGF3, FGF4, FGF6, FGFR1, FGFR2, FGFR3, FGFR4, FH, FLCN, FLI1, FLT1, FLT3, FLT4, FOXL2, FOXP1, FRS2, FUBP1, G6PC3, GABRA6, GALNT12, GATA1, GATA2, GATA3, GATA4, GATA6, GEN1, GFI1, GFI1B, GID4, GLI1, GLI2, GNA11, GNA13, GNAQ, GNAS, GREM1, GRIN2A, GRM3, GSK3B, GSKIP, HAX1, HGF, HNF1A, HOXA11, HOXB13, HRAS, HSD3B1, ID3, IDH1, IDH2, IGF1R, IGF2, IKBKE, IKZF1, IKZF3, IL2RG, IL7R, INHBA, INPP4B, IRF2, IRF4, IRS2, JAGN1, JAK1, JAK2, JAK3, JUN, KAT6A, KDM5A, KDM5C, KDM6A, KDR, KEAP1, KEL, KIF23, KIT, KLF1, KLHL6, KLLN, KMT2A, KMT2B, KMT2C, KMT2D, KRAS, LIG4, LMO1, LPIN2, LRP1B, LYN, LYST, LZTR1, MAGI2, MAP2K1, MAP2K2, MAP2K4, MAP3K1, MAP3K14, MAPK1, MCL1, MDM2, MDM4, MED12, MEF2B, MEFV, MEN1, MET, MITF, MLH1, MPL, MRE11, MSH2, MSH6, MTOR, MUTYH, MVK, MYC, MYCL, MYCN, MYD88, NBN, NF1, NF2, NFE2L2, NFKBIA, NHP2, NKX2-1, NLRP3, NME1, NOP10, NOTCH1, NOTCH2, NOTCH3, NPM1, NR0B1, NRAS, NSD1, NSD2, NTRK1, NTRK2, NTRK3, NUP93, PABPN1, PAK3, PALB2, PAX5, PBRM1, PDGFRA, PDGFRB, PDK1, PHF6, PIK3C2B, PIK3CA, PIK3CB, PIK3CG, PIK3R1, PIK3R2, PIM1, PLCG1, PLCG2, PMS1, PMS2, POLD1, POLE, POT1, PPM1D, PPP2R1A, PRDM1, PREX2, PRKAR1A, PRKCI, PRKDC, PRKN, PRSS1, PRSS8, PSTPIP1, PTCH1, PTEN, PTPN11, QKI, RAB27A, RAC1, RAD21, RAD50, RAD51, RAD51B, RAD51C, RAD51D, RAD54L, RAF1, RANBP2, RARA, RB1, RBBP6, RBM10, RET, RHEB, RHOA, RICTOR, RIT1, RNF168, RNF43, ROS1, RPTOR, RTEL1, RUNX1, RUNX1T1, SAMD9L, SBDS, SBF2, SDHA, SDHB, SDHC, SDHD, SEC23B, SETBP1, SETD2, SF3B1, SLIT2, SLX4, SMAD2, SMAD3, SMAD4, SMAD9, SMARCA4, SMARCB1, SMC1A, SMC3, SMO, SNCAIP, SOCS1, SOX9, SPEN, SPOP, SPTA1, SRC, STAG2, STAT3, STAT4, STAT6, STK11, SUFU, SUZ12, SYK, TAL1, TBX3, TCF3, TCIRG1, TENT5C, TERF1, TERF2, TERF2IP, TERT, TET2, TGFBR2, TMED1, TNFAIP3, TOP1, TOP2A, TP53, TRAF3, TSC1, TSC2, TSHR, U2AF2, VEGFA, VHL, WAS, WDR20, WT1, XPO1, XRCC2, XRCC3, ZBTB2, ZNF217, ZNF703, ZRSR2
Column: sj-xlsx-1-bcb-10.1177_11782234231198979.xlsx-Sheet1-gene

Paper: PMC10542224
